Gene lists read by software from the paper's tables and supplementary files (Rummagene). Names were converted to human gene symbols, whatever the organism studied; row order is not kept.

Genes (15): AIF1, ANPEP, BST2, CD274, CD302, CD52, CD55, CD59, CD9, F3, ICOS, KIT, NCAM1, PDCD1LG2, SPAM1
Column: mmc1.pdf-1-Target; mmc6.pdf-9-Target

Paper: PMC12069898
